Source: Rummagene, which extracts columns of genes from supplementary tables. Genes are given as human symbols even where the study used another organism, and not in the table's order.

Genes (5): WNK2 RAC1 MMP2 GAPDH CBX8
Column: main.nxml--Gene
Caption: a master mix consisting of SYBR Premix EX TaqII (Bio-Rad), forward and reverse primers (**Table 2**)  Primers for qRT-PCRCBX8WNK2MMP2RAC1GAPDH

Paper: PMC7666318
